Paper: PMC9164039
Source: Rummagene, which extracts columns of genes from supplementary tables. Genes are given as human symbols even where the study used another organism, and not in the table's order.

Column: cimb-44-00153.pdf-0-Target
Genes (20): IFNA1 IL17A CCL20 CXCL8 CXCL10 IL1B IL2 CXCR4 FOXP3 CCR2 CCL5 IL13 IFNG CTLA4 IL18 EGFR CSF2 IL10 CCL2 ICAM1
